Paper: PMC3638713 (part 5 of 31)
Gene lists read by software from the paper's tables and supplementary files (Rummagene). Names were converted to human gene symbols, whatever the organism studied; row order is not kept.

Column: OTT-6-447-S4.xml.xls-t-test_p-value_threshold_0_01-Unnamed_48
Caption: Health. The fold changes of genes that were upregulated in cancer are also reported (**Supplementary Table 4**)  The fold change of genes that were upregulated in cancer
Genes (2004): MRPL40, MED1, STC1, PAFAH1B3, TBCE, KIF14, STAU2, SLC29A1, ERBB3, CDT1, ZKSCAN5, AATF, AGTRAP, POLR2D, EPB41L1, RNF13, ZNF239, STRAP, NAA16, AZGP1, GATAD1, AARS1, ORC2, RPA2, CRTAP, ZNF641, SUMO2, H2AZ2, PPT2, PRY, TIMP1, SCAF11, WDHD1, DRG1, USP5, RPS16, RBBP7, PLGLB2, MSX2, EIF3C, DOK1, EIF3G, ZMYM2, MACC1, IQSEC3, MEST, MTR, SCML2, ANLN, ARSG, SMAD5, FGFR4, SON, CDK5R1, MNAT1, XPOT, CBFB, AP4M1, KDM1A, SOX4, TMEM17, HNRNPU, LAS1L, ORC3, CEMIP, CDC7, TRAF5, RCN1, RFC2, CLNS1A, GRM5, POLD2, CCNT1, SRD5A1, ARL17A, LSM14B, UBA2, CEP68, DDX6, TMEM237, TBC1D5, GSK3B, FBXO21, SLC25A27, CAPRIN2, SRSF3, THAP12, ILRUN, PROC, NXT2, SUPT4H1, H1-4, PDPK1, KIF11, ESPL1, PRPSAP1, ZSCAN12, SULT2B1, BRCA1, TOP2A, HAUS7, ZNF852, TRNT1, PARG, MCM7, ZNF621, PRLR, LRPPRC, CAPRIN1, TBX20, SMC3, MRPS18B, MXRA5, CKS1B, TSN, DUT, ZNF568, NELFE, SMARCA5, CHAF1B, ZNF33B, ACP1, LRRC14, IFITM2, RPL37, EGFL8, DCTN5, MCM3, GCLC, FABP6, CILK1, MRPL33, LRP8, BTN3A2, WDR45B, CCSAP, DTYMK, KLHL29, RACK1, RPS6, ZNF117, HTATSF1, PLAA, HUWE1, NOLC1, BLTP2, HILPDA, CDKN2A, PRPF4, SCAMP1, ALCAM, FAN1, RTEL1, NDC80, LEF1, RAD51AP1, CDC40, CPD, ARMC10, IPO7, CKAP5, TIMM17B, NHP2, SLC12A2, RGS14, TIGD1, RBM19, TOMM34, GALK1, RYBP, IBSP, MCF2L, UMPS, PPL, PQBP1, EIF5B, ZNF26, KIF23, TUBGCP2, PPT1, CUL7, MKI67, HEATR1, ARHGEF7, SRP72, RPS24, RFXAP, WNT2, CNOT9, NUDT1, ACSL6, ZNF441, ZC3H15, DCAF13, FIGNL1, SPIRE1, HM13, GET1, CDKN3, RBPJ, AGTPBP1, SF3B3, SRSF10, PPP1R2, DPM1, PRSS33, TRAM1, GYG1, TSPAN5, PLAU, POLR1G, XPO1, TMEM123, TRMT1, SCLT1, AHSA1, FADS1, ILF2, RPL28, ASNS, PRDX4, LIPT1, KLF7, RUFY3, MRPL19, ANP32B, LPCAT1, PCNT, FAP, ZNF674, CCNA2, SORD, RGL2, PLEKHS1, GPATCH11, JAG2, SLC4A7, NCAPD2, KRT40, COL11A1, ADGRE3, GNG4, HECTD1, CNTRL, PRRC2B, MMACHC, CDC5L, BPHL, ABCF2, BTN3A1, SPP1, NUDT21, GPX4, TUBD1, FCGR2A, RPP30, AOAH, CSNK2A1, PUM1, TOX4, CHSY1, RAD23B, FLAD1, UBE2V1, ITGB8, MCFD2, USP10, DRC8, SRPK2, AP5M1, HMGB3, SUV39H2, PSMA7, NUDT4, EIF3J, SUGP2, EIF2AK2, PROX1, ZNF174, TBC1D31, P4HA1, COPS8, B9D1, CEBPZ, ZNF253, GAGE12I, RBM12, C5orf22, PAXBP1, THUMPD1, SERPINE1, DDX19A, BCKDHB, DSC3, ARID3A, NKD1, CCN6, RSRC2, KHK, HSP90B1, KBTBD6, MAP4, PTK7, DYNC2LI1, CETN3, ZNF783, ACVR1B, DNAJC14, CKAP2, TEX10, NCBP2, FTSJ1, PEX3, FEN1, POLR2B, QDPR, SLIT1, CYP27B1, MSL3, MMP12, CD44, CAD, N4BP2L2, RPS3, BANF1, RPS5, METAP1D, TBPL1, SND1, ANAPC13, PMPCB, OSGIN2, PTPN4, RPS8, CD46, ST7, MPHOSPH9, RPL32, SMYD5, BPGM, MCM4, FAM216A, RPL6, DDX49, C17orf75, GCN1, RPL38, INPP4A, ETV6, TCAIM, CLCN4, RIPK2, TRIM32, C21orf58, RPL35, MRPL57, KARS1, C2, RUVBL2, WNK1, PRELID3A, PHF14, MMP14, CDR2, VPS8, URB2, ZNF277, NQO2, DDIT4, SLC24A1, SNU13, PREPL, GIGYF2, FARP1, LARP4, ZNF77, GNS, SNRPC, EIF4A3, OGFR, CTPS1, ZNRD2, PRPS1, ZNF7, CHD6, CXCL1, YBX1, IGFBP3, PKP4, MOB1A, REG1A, CLDN15, H4C5, ARL17B, ALDOB, POLE2, POLR2K, RPS6KB1, KIF5B, COL4A1, EIF3H, FNIP1, MYO3B, ANKRD26, FNDC3A, RSRC1, FBL, KICS2, SH2D2A, PCF11, CEP290, KLHL27, CDK4, TTC39C, SFPQ, ANP32A, ZNF555, OSBPL3, RUNX1, NOTCH3, BRD2, ELAVL1, STX1A, VKORC1L1, ENAH, HSPH1, GNL3L, INSIG2, PSMA2, POLR2G, VPS50, PDCD2, MAP7, KDR, ZNF140, POT1, CBX4, IFRD2, DISC1, ETV4, RNF113A, IFITM1, PCNX2, TCERG1, TPGS2, PRP4K, MRTFB, METTL27, EPHB4, S100A2, LETMD1, PDZK1IP1, YWHAQ, HOXB7, PRMT2, SETDB1, KMT2A, CUL1, ASXL1, H4C3, TSLIG3A, RPS10, ZNF185, COX11, SAPCD1, BUB1B, GRB7, LYRM1, DNPEP, PRMT1, PHC3, BICD1, UBE3C, NMI, PRDX1, PLOD2, MRPS14, PF4, PTDSS1, NUDT4B, IFT80, BUB1, KHDRBS1, PLAG1, FANCB, SKIC3, ATXN3, NOL7, PIK3C2A, ERC1, SNRPF, MFAP2, HPS5, FKTN, RPL3, GINS1, NKRF, MYO10, SLC5A6, PAPSS1, TEAD1, RBL1, PTPN11, ERI3, DPH2, PMS2, SZRD1, LAMC1, IQGAP1, UBA3, SEMA3C, CEP104, ZNF114, MANEA, FAM53A, PNPLA4, ABCC1, PA2G4, POP7, STOX1, MSLN, ENOX2, PCNP, ACYP1, FOXC1, ZNF268, STK4, CST1, ADRM1, TGDS, CNN2, TGOLN2, RFC5, BET1, ZNF260, MRPL9, ORC5, NPRL3, FMR1, SYNJ2, KRT6A, PTBP3, RRS1, HCRTR1, TRIM4, ALDH5A1, MYO6, LIG1, ZNF891, ZP3, BRWD1, CDC25C, G3BP1, PYCR1, RPS15, L3MBTL1, KNL1, CYP39A1, DIO2, GGPS1, CHAF1A, AGGF1, CCDC85B, SKP2, ATP2C1, RAD51C, HCN1, CASC3, SNRPD2, RAE1, NUP155, NMT1, NSA2, CFAP92, CIAO1, SAP18, UBAP2L, ZNF177, GTF3C3, RPL8, MRE11, RAD23A, SMC1A, IFNA17, LSM14A, ZBTB38, SEC63, THOC5, SMN1, SKAP1, TFAP2A, ZNF485, TNPO3, PRIM1, KRIT1, GAGE5, ZNF623, ELOVL5, ERCC3, ZMYM4, CLP1, CDC6, RAB11FIP3, MAP3K8, OAS2, CCT7, MAP3K4, ECD, PTGES3, POLR1C, GTF2F2, RPL11, PLCB4, MYL11, AHCY, XRCC5, RPL19, GNPAT, NFATC3, PITX1, NKPD1, BARD1, ZNF17, ACBD5, PTCD2, GRIN1, BYSL, CEP250, PEX7, ZKSCAN8, XRCC4, COPS5, GAGE7, TMEM187, SNTB1, LDHB, MIPEP, ZNF75D, QPCT, DARS1, RSL1D1, UBD, RAD17, DTD2, SMG7, BID, NR2F1, CSE1L, CAPN7, ZFP69, PRKDC, DCK, RAD51D, MED6, PHF20L1, CRCP, PPIE, IL1RAP, SAMD15, TRIM28, PATZ1, JAK1, EXOSC2, RPL12, NRF1, PAICS, POLB, TMEM63A, ABI1, CRIPTO3, PPIA, PHKA2, S100A9, HSPE1, GSTCD, TDRD3, EMSY, CPNE1, RBM15, ACTL6A, RPS17, LIPA, CETN2, NSDHL, DHRS12, MMP11, AJUBA, POLD1, LBR, RFX5, HMGB2, FANCG, CHI3L1, OGT, RPS23, RGS16, SSBP1, CDC25B, SGCB, ABCE1, ZC2HC1A, DUSP16, E2F6, ATM, GPN1, NONO, NFAT5, ARIH1, STRIP2, TP53BP1, PLAGL2, DCLRE1A, FXR1, SYPL1, APPBP2, ITCH, BRWD3, EFNA4, METTL6, HMMR, EIF2S3, PTMA, IARS1, RNGTT, FANCA, RPL10A, CENPA, BUB3, SRPX2, NUFIP1, ELP4, ZNF74, KIF2C, REG1B, ZMYM5, RRM1, DDX21, WNT5A, SQLE, SPIN3, PIGH, CEP89, RTTN, MAGED2, RMND1, RRM2, CCT8, EIF4G1, PSMB4, ACTR2, GON4L, MRPL3, UNC50, MLLT10, ARMCX5, BMP4, DBF4, ARL2, HEATR4, ZNF41, RPN2, LDB1, METTL1, EEF1A1, MORC2, TMEM97, CNBP, NME1, LGR5, TIMM8A, ZCCHC7, CDC14B, UPF3A, RBM39, SSX2IP, RIOX2, ZNF777, HBS1L, CKS2, NAMPT, CEP164, EPHB1, SOX12, KRT75, ADSL, EIF2B1, RBMX, GSTP1, CMC4, RPGR, PUM2, P3H4, MCMDC2, SMS, TRRAP, DDX18, DPY19L4, RFXANK, SRSF11, GTF2I, CXCL6, NUB1, EFR3A, TMEM126B, PHF20, ZNF589, PCYOX1, DGUOK, RPS19, KRT31, NPAT, BCS1L, SERPINB3, DDX39A, SEMA4D, TMEM186, CENPL, TFCP2, SRM, REST, HERPUD2, TPD52L1, SNAPC1, SET, BCLAF1, IFT38, CACYBP, ENC1, ING1, CCSER2, EEF2, MTBP, ZFR, SUPT3H, ANGPT2, CCT5, CCP110, R3HDM1, SERPINH1, SCD, DNAAF11, ORC4, KRABD4, PLA2R1, ZNF318, ZBED1, RRP9, ZNF430, EPHB3, UCHL3, ZNHIT1, MAPRE1, GAGE12F, FAM43B, AP1S3, ZNF785, GPR78, RNMT, NDUFA7, ALDH4A1, BMI1, NUP42, RPL23A, ESD, COG3, MSI2, USP46, GEMIN7, REG3A, GGH, BMS1, SETD5, ICAM1, MAPK9, TMEM8B, BIRC5, EMD, HAS3, YTHDC2, UBE2G2, CWC27, POFUT1, ZNF93, BUD23, VRK1, RPAP3, MBD4, ATIC, PSMA4, NECTIN1, MOCS3, USP28, POLR3G, CCDC174, GABRR2, GNL2, PCMT1, ARHGEF28, CANX, CENPI, NME1-NME2, PRMT5, CDK2, NLE1, NIPSNAP1, CDK1, AIMP1, HSF2, POLR2J2, EDNRA, PXK, BRD3OS, GRB10, GPSM2, CIAPIN1, VEZF1, CASK, RPL17, CCDC122, RASA2, BMP7, TADA2A, OTUD4, CUL4B, PCNA, NFS1, TMTC4, FKBP9, ARHGAP11A, SNRPA1, TAF4, PUM3, UNC119B, RB1, ZMYM3, SNRNP48, CABP4, SNAPC3, SLC39A6, CSPP1, COL7A1, RPS2, CXCL8, EIF2S2, ZBTB17, RPS14, SSB, TTF1, TRAP1, IL24, GGA3, ATP6V1G1, TACSTD2, TMEM109, DAP3, DAB2, LTA4H, PTPN12, PLCG1, PCGF3, BTAF1, HNRNPA0, SMARCA2, GZMB, RHOQ, LAPTM4B, BLM, EIF3D, DDX10, ZFP69B, MTF2, CSTF3, TUBGCP4, DUSP14, TPP2, MAD2L1, DACH1, EIF3A, SETMAR, PPFIBP1, FUS, EEF1D, CUL4A, WIPI2, CHEK2, OXGR1, RNASEH2A, PWP2, LOXL2, DNASE1, COPS6, SSX4, LRRC23, SLCO1B3, DCBLD1, CREG1, GNPDA1, MMP10, UTP3, CDKN1B, SAE1, NR1D2, UBXN4, SLF1, CCDC6, ERVW-1, RFC3, RNF8, USP6NL, USPL1, PSPH, NUDCD3, MIEF1, SUMO1, GSTO1, ZNF587, EARS2, TCFL5, HSPA8, SMARCE1, EIF3M, HMGN4, TCEAL1, TPST2, SSRP1, DPCD, PSMB9, BMPR2, CELSR3, TTK, FAF2, ZKSCAN1, TFDP2, ALG8, C11orf58, ZBTB39, OXTR, PGAM5, ZBTB44, LYPLA1, PSMD10, CGAS, NMU, RXYLT1, CDK7, RNF24, RFC4, IFITM3, CDH3, PUF60, ADD3, CXCL11, PPIH, UBE2S, STARD6, NRDC, CBFA2T2, EBAG9, DHX9, ZNF35, RPS18, ELK4, DLGAP4, STX16, E2F3, TARBP1, MARK3, ZFX, SLC3A2, EIF1AX, ZC3H11A, NR2C1, IRAK1, TMEM267, SP100, NAA10, ITPRIPL2, EMC2, SLC25A14, HSP90AA1, PDS5A, ZSCAN9, PLEKHB1, INHBB, NAP1L1, TCOF1, ZNF320, LARP1, PIK3R2, RYK, RPL21, MTIF2, EED, RNPS1, ILF3, RPS3A, TARBP2, PRPF38A, RPL34, NBN, CXCL3, NCF2, SLC22A25, PDE6D, PRKX, SRSF1, TMEM67, PNN, DNASE1L2, PRKRIP1, RPS4X, SART3, PCBD1, GAD1, ADAMTSL2, TMTC3, GTF2E1, PSIP1, ACACA, GTF3C2, NACA, CELSR2, SLC25A36, CITED1, TAF12, PDPN, TMPO, HNRNPC, DYNLRB1, EXO1, CCZ1, CBR4, DDX11, TRIM2, MTHFD2, RPL22, CREB1, DKC1, U2SURP, EBNA1BP2, MPV17, SSX4B, CAMTA1, UTP25, COL10A1, MTG2, ATRIP, APOL4, THOC1, AMOT, SIAH1, TBP, RBL2, OPRL1, DHFR, SPTBN1, CIP2A, ZNF202, GTF2A1, PIEZO1, TG, CCNB2, PHGDH, ASIC1, SLC29A2, CDK5, DUS4L, PAPOLA, NDUFA2, GPR143, MIPOL1, EIF3F, METTL3, ARIH2, UTP20, DNM1L, RRAGB, RASEF, ADK, SF1, CLPX, HELB, RANBP2, NPRL2, RPS15A, PGK1, PARP2, PITX2, R3HDM2, ZNF570, RBAK, TERF1, GOSR2, SMARCC1, CBX3, METTL8, PIK3CD, CCNC, VSNL1, PEX10, GPR19, NKAPD1, RPL27, POLA1, PLOD3, JRKL, RLN1, STC2, NELFA, TFR2, USP7, RLF, PRPF31, ATG5, REPS2, PFDN4, KIN, RPL10, SOX3, ZNF789, ZNF571, VRK2, GPC4, PIKFYVE, IMPDH2, VEGFA, NEK2, NUP153, SMC4, UBFD1, STIP1, LSM5, CDC23, PPFIA1, RNF44, WWOX, SENP6, ALDOC, RHEBL1, PROCR, RAD1, DSG3, CHERP, PEX2, EEF1G, RANBP1, GTF3A, EMG1, MCM6, NUP98, EVPL, COCH, TLR2, ATRX, TULP3, DPY30, KNTC1, RPL18A, CCDC86, TTF2, GLMN, AURKB, C5orf24, MPHOSPH6, CPOX, RBM3, CALU, RAB36, KIF20B, YY1, TBC1D16, TIMELESS, CCDC66, NR6A1, PLGLB1, PRKCQ, NFE2L2, ZW10, AQP1, CUL5, TIA1, LIMK1, DNAJC3, TGFBI, POSTN, PTP4A3, HSPD1, C15orf62, KATNA1, UBR5, OR13C4, PRPF3, PSRC1, NCOA2, CCN4, PRDX5, AP3M2, MLEC, SIM2, HMGA2, RIDA, BBS9, CHEK1, CEL, CXCL2, NIPSNAP2, TRIB3, BRCA2, CSTPP1, COL9A3, BPTF, WDR77, SLC6A6, RPL13, RPL4, XYLB, SCPEP1, H3-4, PRPS2, EIF4B, BUD31, CCT3, CTSH, PARP1, GHRHR, C2orf15, SNRPD3, NCKAP1, NPM1, PABPC3, DMAC2L, SYNCRIP, RABGGTB, TIMP3, EIF3E, AIMP2, SMAD6, USP1, GOLGA7, SMN2, ITPR2, MSH3, EPB41, RAD54L, PPIG, KRR1, FOXN2, ELOC, AK9, HS2ST1, HSD17B10, SLC7A6, PAK1, IFI6, COX20, EIF3B, MSX1, COL1A2, SLC4A8, TRMT61A, NSMAF, GTF3C1, PPRC1, RPL13A, B3GALT6, EXTL3, PMCH, IFT88, OGA, BCL7A, LANCL1, MGAT5, KLK6, NOP56, FHIT, PIGW, TREX2, RAB11FIP2, ATF1, PRCP, SLC23A2, BNIP3, METTL26, PYGL, GGA2, ZBTB26, PLOD1, LSM7, EIF2S1, IPO8, CEP162, GLRX3, BACH1, EFCAB3, TEAD4, GCA, ASPH, PSMA3, SLBP, CNPY2, PIGX, IFNA7, API5, GGNBP2, EIF6, MATR3, RBM25, PLTP, TPX2, EEA1, CDK13, DDIT3, ADGRG1, KCNH8, GRK3, RPL23, SPC25, PDK3, PTPRO, SLC43A1, RPS21, ELK1, PIK3R3, POM121, NEDD1, UCHL5, MSH6, ARL3, SLC7A1, MMP1, SLC7A7, CASP8, RHOBTB3, SYNE2, NASP, ATP6V1C1, IFNAR2, PLK1, NUP205, SEC14L1, RPL5, SCARB1, PPP1R10, PGF, UBTF, SETD6, USP4, TCF7, NUP93, TFAM, MCAM, SF3B1, ARL1, GCOM1, CNPY3, CCND1, SLC11A2, PEMT, ZNF572, BHLHE40, PHTF2, XRCC2, NAE1, EIF3CL, SRPK1, NSUN5, POMZP3, TENT4A, DNAAF5, ETV5, SERPINC1, HADHA, TGFBRAP1, RNF114, SNRPD1, DIMT1, STIL, ROCK2, ADGRE2, NAT9, NEK3, IGF2BP3, CNOT4, USO1, SERINC3, ADNP, PSMC2, TAF2, RBM15B, ASCC1, ING3, STX6, AKR1E2, KYAT1, CCT6B, URI1, CREBZF, THADA, RPL7, CCNO, CNOT1, ZNF32, NCK2, FNBP4, LARS2, ATP9A, TRAIP, GNA15, APOC2, SNUPN, ARL4C, RPL14, EEF1B2, SNRNP200, RAD21, SLFN5, AK4, JUN, ZNF124, TRMT2B, RFC1, ABCB7, MTAP, NEBL, PRRC2C, LRP6, DLGAP5, HSPA9, ZNF142, LTAP1, POM121C, CSTF1, ZNF146, SEMA4F, TRAPPC6A, RPS13, ALDH1B1, OCA2, SLC25A6, RPS7, ITGB3BP, GTSE1, TNFRSF6B, PRIM2, RPL31, YBX3, WBP4, PITPNB, ZMYND8, LONP1, TPR, OSER1, DCTD, RAPGEF6, F2R, DDX51, TOMM70, LY6E, TCN1, VPS72, CEP57, TRIM24, WASHC5, MID1, CHDH, IMMP2L, MYC, ZBTB24, MYBL2, GLS2, MPG, MAPK8, NUP58, ALG10, MAPKAPK3, ACD, GCFC2, NME2, ASF1A, STK3, MSH2, SNRPA, MSANTD3, ELP1, RHEB, DEK, STMN1, CCT4, RB1CC1, ABCC2, INVS, DNAJA3, PTTG1, MOSPD1, CFAP251, ZNF217, JRK, MIS18BP1, JADE3, SRSF7, TMEM192, SPARC, LUC7L3, MYCN, CHD4, FOXO3, DFFB, FAM76B, CCNF, MSH5, PLK4, AASDHPPT, DUSP18, CPSF6, CFB, MYCBP2, ZNF136, VCPIP1, TOMM20, CBX1, ST13, IMPDH1, AZIN1, INHBA, ZNF713, TCF3, AURKA, NUP62, PTPRB, DNMT1, RPL30, HDAC2, MINDY4, ADA, GPX1, UBE2C, RBIS, NAP1L4, GEMIN4, TOPBP1, CENPF, IGBP1, SMIM11, DAXX, IFT25, CASP2, LY6G6D, AMOTL2, HNMT, PRM2, MMP7, TXLNG, CCT6A, HNRNPD, LIMS1, PEX13, RPA3, GLG1, LSM2, AK2, TMEM243, PSME4, HPRT1, ZNF451, EPHB2, SMOX, ATR, EZH2, BAZ1B, TUBGCP3, CAND1, RAD51B, PES1, FANCM, ZNF12, CCND2, DDX1, UBE2L6, TNPO1, CEP295, PLAAT3, NUP133, ANAPC5, ITGB1, SMARCA4, CENPE, TRIO, ATL2, TRDMT1, DDX42, CCT2, MME, NOL9, POLA2, CADPS, POLR3F, KPNB1, TTLL4, PRKAB1, RPS20, EEF1E1, SNX25, SLC2A1, PIK3CA, ATF2, NCBP1, YAF2, CKMT2, KATNB1, TGIF1, ATP6V1C2, CBX5, PHB1, PRSS23, PTPRG, CDK8, PHKA1, PPIL6, DIAPH2, RAD50, C8orf76, DDX46, ZNF638, NFE2L3, ZNF286A, TBC1D4, SEPHS1, MCM2, PMS1, KAT2A, CDC16, PRPF6, ATP6V1E2, UGGT2, TM9SF4, DNTT, RPLP0, POLE3, ELOA, GAGE12G, ZPR1, CPSF4, SMC2, TBCB, PPP2R5C, IGF2R, CACNA1D, POLR1B, GABBR1, RPS25, WTAP, PKNOX1, ANXA9, VAPB, COIL, KIF22, TBC1D26, RPL18, BCL2L11, FUT1, SERBP1, SNRPE, SMG1, LPGAT1, KDM4A, PRPF19, RPL29, POLG2, ZFP36L1, GDI2, COL1A1, FRMD5, GPI, TRPC4AP, PASK, BFSP1, CEP78, FGF18, RBM33, RABEPK, CRIPTO, KCNAB2, RPL36A, ZNF195, ZNF263, TTC3, HYAL3, HOXA11, PSMD14, TROAP, CPNE3, SFSWAP, IFT20, RPL27A, TFDP1, FUT8, EHMT2, ASB9, PEX5, HMGB1, MIOS, SIGMAR1, HNRNPDL, COX7A2L, CXCL10, MDC1, TRIP13, FAM161A, MMP3, SLC25A17, RPS27A, UTP18, CPSF1, M6PR, MED21, PWP1, MTHFD1, NUCLEOLIN, NEU1, ACLY, NUP210, HOXA7, PNISR, HNRNPA3, PCBD2, EIF3I, ZNF443, COA1, MAGOH, TUG1, ADCY3, HMGN3, CSNK2A2, ITIH2, TRAPPC2, ACSL4, BAG5, PIN4, CGREF1, LAMP2, AMPD2, VPS41, MAP3K7, DEFB124, FNTA, RBMX2, MRPS27, EPRS1, ZNF84, TPD52L2, RPS11, NPM3, PEDS1-UBE2V1, DDX52, DIP2A, MTDH, ESM1, SOX9, MTRR, RELL2, LACC1, AIP, HAUS3, ARSL, FAM120A, METAP2, KIAA0586, NCOA3, TBCD, GPR26, RPL24, POLR3C, SUZ12, IPO5, ITGA2, MEN1, DPEP1, DUSP11, RAN, COMT, ICE1, ASCL2, MEMO1, TCF12, NTHL1, ZNF200, WNT11, BAIAP2, PTK2, GTF2H1, CHTOP, ACTR3B, XRCC1, STAG2, PPAT, PSMG1, CHML, ERCC4, LIG3, HTR1D, RCC1, UBE2V2, RBBP6, PABPC4, GABPB1, ACSL1, KDM6A, LAIR2, HNRNPR, ATP6V1F, SLC4A2, LYN, SDCCAG8, PRKRA, DNTTIP2, PMAIP1, IQCB1, FSCN1, AKAP11, ERCC8, UBN1, PPP1R3D, CDC123, USP34, CD81, CDC25A, PPOX, CFI, RCN2, PPID, FOLR1, MMS19, APEX1, TH, DYNLT2, RPS27, SLC22A3, ZNF398, TKT, WDR46, BICD2, ATXN7L3B, PSMA1, DDX28, PAIP1, SMPD4, CSNK1E, SLC7A5, NMB, PNO1, MRPL58, HSP90AB1, KLHL35, JARID2, MBNL2, NF1, LHX9, PEA15, PHLDB2, SEC14L2, FBXL4, MYL6B, KLK10, GAS2, ITGB1BP1, FXN, CCZ1B, CDC45, PLS3, ZNF107, NSL1, DFFA, TRIM27, TUBB, BTG4, ITGA9, UNG, ZKSCAN3, PODXL, TCEANC, RECQL, PFKM, KPNA2, ANAPC10, MTFR1, SLC19A1, KY, ORC1, TRPM2, FBXO9, OOSP2, TAF1A, FZD6, ECM1, THEM4, MET, GLO1, ABI2, PARVB, CIRSR, ZNF148, RUVBL1, WT1, ZNF551
